Paper: PMC7466259
Source: Rummagene, which extracts columns of genes from supplementary tables. Genes are given as human symbols even where the study used another organism, and not in the table's order.

Column: foods-09-01119.nxml--Analytes
Caption: system suitability test (SST) was also assessed prior to evaluating the other validation parameters. **Table 4**  Analytical properties for the validated HPLC-DAD methodtACEBENSORSACTARCAFSUNASP
Genes (5): ADCY10, RBM8A, GTF2IRD1, ACE, KAT2B
